Source: Rummagene, which extracts columns of genes from supplementary tables. Genes are given as human symbols even where the study used another organism, and not in the table's order.

Genes (891): AAAS, AARD, ABCA5, ABCB5, ABCC2, ABCG5, ABHD6, ABR, ABRAXAS1, ACADS, ACAP1, ACE, ACHE, ACOT11, ACSL3, ACSL5, ACTN2, ACTN4, ACVR1C, ACY3, ADAD1, ADAM23, ADARB2, ADCY1, ADGRA1, ADGRD1, ADGRV1, ADM, AFAP1, AGBL4, AHCTF1, AHDC1, AIM2, AKNA, AKR7A3, AKR7L, ALKBH2, ALOX5AP, ALS2CL, AMPD3, AMPH, ANKRD45, ANO4, AOC1, AOX1, AP5B1, ARHGAP20, ARHGAP22, ARHGAP25, ARHGAP26, ARHGAP30, ARHGAP45, ARHGEF10, ARID3A, ARL14EP, ARRB1, ASAH2B, ASAP3, ASCL4, ASPHD2, ATOH8, ATP11A, ATP13A2, ATP2B2, ATP4B, AUTS2, AVP, AXIN1, B4GALNT2, BAHCC1, BAHD1, BAIAP2, BATF, BCL11B, BCL2L10, BCL2L11, BCO1, BDP1, BEAN1, BICD2, BIK, BMF, BRD9, BRSK2, C10orf90, C11orf97, C12orf42, C1QL1, C1QTNF1, C1QTNF9B, C1orf159, C4orf50, C6orf132, CA8, CACNA1C, CACNA1G, CACNA2D2, CALCR, CALD1, CALN1, CAMSAP3, CAPN15, CARD14, CARTPT, CATSPERB, CBFA2T3, CBX5, CBX8, CCDC102A, CCDC150, CCDC182, CCDC40, CCDC8, CCDC85C, CCM2L, CCN6, CCND3, CD247, CD300LG, CD38, CD53, CD72, CD79B, CD86, CD8A, CDC42EP1, CDCA3, CDCA7L, CDH23, CDKN1A, CDKN1B, CELF4, CEND1, CEP162, CEP170B, CEP41, CERKL, CETP, CFAP144, CFAP300, CFAP46, CFAP74, CFAP92, CGAS, CHLSN, CHST8, CIBAR2, CIMIP1, CLCNKB, CLDN22, CLIP4, CLMB, CLU, CNGB1, CNIH3, CNR2, CNTNAP3, COL11A2, COL12A1, COL16A1, COL4A2, COL5A1, COL7A1, COLEC11, COMP, CORO1B, COXFA4L3, CPED1, CPLX2, CPN1, CPNE5, CPNE7, CR1, CRABP2, CRADD, CREBZF, CRTC1, CRY2, CRYBA2, CSMD1, CSMD3, CTAGE1, CTRB1, CTRB2, CUBN, CUL1, CXCR5, CYB5R2, CYB5R4, CYBA, CYBC1, CYP1A1, CYP26B1, CYP2D7, CYRIB, CYTH3, DACH1, DAZAP1, DDC, DEF6, DEUP1, DGKG, DGKZ, DHRS3, DHRS7C, DHX40, DIP2C, DLEC1, DLG5, DLGAP2, DLGAP3, DLK1, DLX2, DLX5, DMTN, DNAH10, DNAH12, DNAH6, DNAJC6, DNM1, DOK3, DOK7, DPH1, DPPA3, DPYS, DRC1, DRD4, DUSP22, DYNC1I1, DYRK1A, E2F2, E2F3, EBF1, EGR1, ELAPOR2, EMILIN1, EMP3, EMX1, ENPEP, ENPP2, EREG, ERICH1, ERICH3, ESR1, EXD3, EXOC3, EXOC3L4, EYA2, EYA4, FAAP20, FAM107B, FAM114A1, FAM13C, FAM174C, FAM241B, FAM53A, FBLIM1, FBRSL1, FBXO22, FCRL6, FER, FERMT3, FGF19, FGFR1, FHDC1, FIGLA, FIP1L1, FKBP5, FLOT1, FOSL1, FOXA1, FOXO6, FRA10AC1, FREM2, FSTL5, FUT2, GALNT9, GALR1, GAS7, GATA4, GCSAML, GET1, GFI1, GFRA3, GIPR, GJA3, GK2, GLI2, GLI4, GLRA1, GLT1D1, GNAL, GNAO1, GNAS, GNB2, GOLT1A, GORASP2, GP5, GPR12, GPR132, GPR20, GPR78, GPRC5A, GPRIN2, GRAMD4, GRB14, GRIN2B, GRK7, GRM2, GRM3, GRM8, GSC2, GSDMA, GSE1, GUCY1B1, H3C11, HAND1, HAVCR1, HCN2, HECW1, HELZ2, HERC5, HERC6, HES1, HLA-C, HLA-DOB, HLA-DPA1, HLA-DQA2, HLA-DQB1, HLA-DQB2, HLA-DRB1, HLA-DRB5, HLA-E, HMGB1, HMSD, HMX2, HOXA2, HOXC4, HPGDS, HPSE2, HSD17B12, HSPA13, HTR4, HTRA1, IER3, IFFO1, IFNLR1, IFRD1, IGF1R, IGF2BP3, IGFBP3, IGHMBP2, IKZF1, IKZF3, IL12RB1, IL12RB2, IL2RB, INF2, INTS1, IQCJ-SCHIP1, ISYNA1, ITGA4, ITGAL, ITIH5, ITPR2, IZUMO1, JAKMIP1, JAKMIP3, JAM2, JPH3, KANK4, KBTBD11, KCNA3, KCNG1, KCNH2, KCNH3, KCNH6, KCNH8, KCNIP1, KCNJ15, KCNK13, KCNK2, KCNK3, KCNK5, KCNN1, KCNQ1, KCNQ2, KCNQ4, KCTD17, KDM2B, KHDC1, KIAA1549, KIF17, KIRREL1, KLF11, KLF13, KLHDC8A, KLHDC9, KLHL30, KLHL6, KNDC1, KRT20, KRT24, KRT7, LAD1, LAG3, LAIR2, LARP4B, LAT2, LCK, LDB1, LFNG, LHFPL6, LIF, LIMD1, LIMS2, LIN28A, LINGO1, LIPG, LMF1, LMO2, LRAT, LRP2, LRPAP1, LRRC27, LRRC8E, LSM2, LSP1, LTBP3, LYPD5, MAD1L1, MAL2, MALL, MAN1B1, MANBA, MAP1LC3B2, MAP3K21, MAP3K5, MAPK12, MAPRE3, MARVELD1, MATK, MBP, MCC, MCF2L, MCIDAS, MCL1, MDC1, MDGA1, MECOM, MED10, MED24, MEIOB, MEIOC, MEOX2, METAP1D, MFSD2A, MGAT1, MICB, MINDY3, MKX, MLLT10, MLPH, MMRN1, MNMIP1, MOBP, MOG, MORN3, MPL, MPP3, MRPL23, MRPL36, MSX1, MT1A, MT3, MTHFD1L, MTUS1, MUC2, MUC6, MX1, MYBPHL, MYLK3, MYO10, MYO16, MYO1G, MYO5C, MYOCD, MYOM2, MYOM3, MYT1L, MZB1, N4BP3, NAA11, NALF1, NANOG, NANOGNB, NAT14, NAV2, NBEAL2, NCKAP1, NCOR2, NDRG4, NDUFS6, NECTIN4, NEDD9, NFATC1, NFATC4, NFIA, NHSL1, NIBAN1, NID2, NINJ1, NINJ2, NKX6-2, NLRC3, NLRP3, NME5, NOL4L, NOTCH4, NPHP4, NPPC, NPR1, NPTXR, NPY, NR4A1, NRARP, NRTN, NSG1, NT5C1A, NTN4, NUDT1, NXN, NXPH1, NYAP2, OCA2, OLFM1, ONECUT2, OPCML, OPTC, OR10K1, OR2C1, OR56A4, OR8S1, OTOG, OTUB1, OTUB2, P2RY2, PABPC3, PACSIN2, PADI2, PAOX, PAX6, PBX2, PC, PCDH17, PCDH20, PCDHA1, PCGF3, PCMTD2, PCSK2, PDE4A, PDIA2, PDZD8, PEG10, PELI2, PER3, PERM1, PERP, PFKP, PHGDH, PHOX2B, PHYHIPL, PICALM, PIK3AP1, PIK3R6, PITPNM3, PITX2, PIWIL1, PKD1L3, PKIB, PKP1, PLA2G7, PLAAT5, PLCB2, PLCH2, PLEC, PLEK2, PLEKHG4B, PLEKHG5, PLEKHO1, PLPP4, PLXDC1, PLXNA1, PNLDC1, POM121L2, PON2, PPARGC1A, PPM1M, PPP1CA, PPP1R18, PPP1R1C, PPP1R27, PPP1R36, PPP1R9A, PPP6R1, PRDM16, PRDM2, PRDM6, PRDM8, PRDM9, PRF1, PRICKLE1, PRKAG2, PRKG2, PRKRIP1, PRMT8, PROX1, PRR5, PRR5L, PRRG4, PRRT4, PRSS36, PSMA8, PSMB8, PSORS1C1, PTGDR2, PTGFRN, PTK6, PTPN14, PTPN3, PTPN6, PTPRE, PTPRN2, PTPRU, PXDC1, PXDN, PXMP4, PYROXD2, RAB22A, RAB37, RAB3A, RAI1, RANBP2, RARB, RASGRP2, RASL10A, RASSF6, RAX2, RBFOX2, RBFOX3, RBPMS, RCC2, RDM1, RGL3, RGS12, RGS19, RGS22, RHBDL3, RIIAD1, RIMBP2, RIMS4, RIPOR2, RNF114, RNF182, RNF208, RNF215, RNF39, RPL24, RPS6KA2, RPTOR, RUFY1, RUNX3, RXRG, RYR2, S100A2, S100A4, S100A6, SACK1B, SACK1H, SALL1, SAMD11, SAMD13, SCAF11, SCAND3, SCART1, SCD5, SCN8A, SCN9A, SCYL1, SDE2, SDK1, SDK2, SEC22B, SELP, SEMA3A, SEPHS1, SEPHS2, SERPINE1, SERPINE2, SETD1B, SFMBT2, SFTPA1, SGK1, SH3BP1, SHISA2, SHISA6, SHISAL2A, SHISAL2B, SIGIRR, SIM1, SIM2, SIX4, SKAP1, SKAP2, SKI, SLA2, SLC10A7, SLC12A7, SLC12A9, SLC16A12, SLC1A6, SLC1A7, SLC29A2, SLC38A10, SLC39A14, SLC45A2, SLC6A17, SLC6A18, SLC8A2, SLCO4C1, SMAD7, SMIM8, SMLR1, SMOC2, SNED1, SNRNP27, SNTG2, SOHLH1, SORBS3, SORCS2, SOX6, SP140L, SPAG17, SPEF1, SPINT4, SPRY1, SPTSSB, SREBF1, SSBP4, SSPN, ST3GAL4, ST6GALNAC3, ST6GALNAC5, ST8SIA4, STC1, STEAP3, STK11, STK32C, STUM, STX16, STX2, STXBP2, SV2A, SVIL, SWAP70, SYCP1, SYNGAP1, SYNGR2, SYPL1, SYT6, SYT8, SYTL1, TACSTD2, TAGLN3, TAMALIN, TAS1R3, TASOR2, TBC1D16, TBC1D20, TBC1D30, TBX18, TCERG1L, TCF21, TCF7L2, TEDC1, TENM2, TENT5B, TERT, TET1, TEX30, TFCP2, TG, THBD, THBS1, THSD4, THSD7A, THSD7B, TLCD3B, TLE4, TMC4, TMEM101, TMEM106A, TMEM119, TMEM178B, TMEM184A, TMEM201, TMEM41A, TMEM44, TMEM45B, TMEM98, TMT1B, TNFAIP2, TOX3, TP53I11, TPD52L1, TPM1, TPO, TRAPPC9, TREH, TRHR, TRIM10, TRIM15, TRIM2, TRIM40, TRIM5, TRIO, TRPM3, TRPM5, TRPS1, TSKU, TSPAN9, TTBK1, TTC24, TTC33, TUBGCP2, TXNRD2, UBE2E1, UBE2L3, UBTD1, UCP1, UGT3A1, ULBP3, UNC13D, UNC93B1, UVSSA, UXS1, VAC14, VCAM1, VCAN, VENTX, VIL1, VILL, VIP, VPS13D, VPS26C, VSTM5, VWDE, WDR17, WDR37, WFDC1, WIPF2, WIPI2, WLS, WNK2, WNT16, WNT2B, WNT5A, WNT5B, WSCD1, XAB2, XRN1, YBX2, ZAP70, ZC3H12D, ZCCHC14, ZFP64, ZFYVE28, ZHX2, ZNF148, ZNF239, ZNF273, ZNF292, ZNF316, ZNF331, ZNF407, ZNF57, ZNF783, ZNF789, ZNF808, ZNF879, ZSCAN1
Column: 41467_2022_31488_MOESM28_ESM.xlsx-BCH_Acral_crude_model-Gene
Caption: by 1784 DMRs distinguishing non UV-mutant cutaneous and non UV-mutant acral melanomas (Supplementary Data **24**)  Supplementary Data 24

Genes (2316): A4GALT, AARD, ABCA3, ABCA4, ABCB5, ABCC1, ABCC9, ABCG4, ABLIM2, ABR, ABTB3, ACAP1, ACAP3, ACE, ACKR3, ACOT7, ACOX2, ACOX3, ACOXL, ACSL3, ACTA1, ACTG2, ACVR1B, ACY3, ACYP2, ADA, ADA2, ADAM2, ADAMTS1, ADAMTS13, ADAMTS16, ADAMTSL1, ADAMTSL2, ADAMTSL5, ADAR, ADARB2, ADCK5, ADCY3, ADCY6, ADCY8, ADCY9, ADGRA1, ADGRA2, ADGRB1, ADGRB2, ADGRD1, ADGRG5, ADGRL3, ADGRV1, ADH1B, ADH1C, ADH7, ADIPOR1, ADRA2B, ADRA2C, ADRB1, ADSS2, AEN, AFP, AGAP1, AGAP3, AGBL4, AGO2, AGTR1, AHCTF1, AHDC1, AHRR, AIM2, AIPL1, AJAP1, AK7, AK8, AKAP10, AKIRIN1, AKT3, ALB, ALCAM, ALDH3A1, ALG10B, ALG14, ALKBH3, ALKBH5, ALOX12B, ALX1, ALX4, AMPD2, AMZ1, ANAPC2, ANGEL1, ANGPT1, ANK1, ANKAR, ANKFN1, ANKLE2, ANKRD11, ANKRD33B, ANKRD52, ANKRD55, ANKRD65, ANKRD66, ANO1, ANO5, ANO9, ANPEP, ANXA3, ANXA4, ANXA6, AP1G1, AP2A2, AP5Z1, APBB1IP, APC, APC2, APOA4, APOB, APOBEC1, APOC1, ARC, ARF6, ARFGAP1, ARHGAP20, ARHGAP22, ARHGAP23, ARHGAP39, ARHGAP45, ARHGDIG, ARHGEF1, ARHGEF10, ARHGEF10L, ARHGEF16, ARHGEF4, ARID3A, ARID3B, ARK2N, ARL1, ARL10, ARL2BP, ARL6, ARL8B, ARMC9, ARMH4, ARPP21, ASAP2, ASB10, ASB5, ASH2L, ASIC2, ASIC4, ASNS, ASPH, ASPNAT, ASTN1, ASXL1, ATAD3B, ATCAY, ATF6B, ATG2B, ATG9B, ATP10A, ATP11A, ATP13A4, ATP1A3, ATP1B3, ATP2A3, ATP2B4, ATP4A, ATP4B, ATP5F1A, ATP5F1E, ATP5IF1, ATP6V0D2, ATP9A, ATRNL1, ATXN1, ATXN7L2, ATXN7L3B, B3GALT4, B3GAT1, B3GNT4, B3GNT7, B3GNT9, B4GALNT1, BAHCC1, BAIAP2, BAIAP2L1, BAMBI, BANK1, BARX2, BATF, BCAR1, BCAS4, BCAT2, BCL2A1, BCL2L10, BCL2L11, BCL7B, BCL9, BCR, BEND4, BEST3, BEST4, BFSP2, BICDL2, BICRAL, BIN1, BLNK, BMAL1, BMF, BMP1, BMP3, BMP7, BMP8A, BNIP3, BNIP3L, BOC, BOLL, BPIFC, BPNT1, BRF2, BRINP2, BRINP3, BRSK2, BSX, BTAF1, BTBD19, BTBD8, BTC, BTNL2, BUB1, C10orf53, C10orf71, C10orf90, C11orf97, C12orf75, C1RL, C1orf146, C1orf159, C1orf185, C1orf198, C20orf203, C2orf72, C3, C3orf18, C3orf22, C3orf62, C6orf118, C6orf132, C6orf136, C9orf40, CA3, CA5A, CA8, CACHD1, CACNA1D, CACNA1E, CACNA2D1, CACNA2D3, CACNB2, CACNG2, CACNG3, CACNG6, CACNG8, CADM3, CALCR, CALD1, CALML5, CALN1, CAMK1G, CAMK2B, CAMLG, CAMTA1, CAP1, CAPN13, CAPN15, CARD14, CARMIL2, CARTPT, CASKIN2, CASP4, CASP8, CASP9, CASR, CASS4, CAST, CAV2, CBFA2T3, CBX4, CBX5, CBX7, CBX8, CCDC107, CCDC127, CCDC138, CCDC149, CCDC150, CCDC17, CCDC3, CCDC42, CCDC57, CCDC62, CCDC68, CCDC70, CCDC80, CCDC88C, CCL11, CCL28, CCN1, CCNA2, CCNI, CCNO, CCNP, CCT2, CD14, CD177, CD1B, CD1C, CD1E, CD200, CD247, CD300LG, CD33, CD34, CD38, CD5L, CD6, CD80, CDC42BPA, CDC42EP1, CDC42EP4, CDCA7L, CDCP1, CDH1, CDH15, CDH2, CDH20, CDH3, CDH9, CDHR1, CDHR5, CDK14, CDK15, CDKL2, CDKN1B, CDKN2D, CDS1, CELF2, CELF4, CELSR1, CEND1, CENPE, CENPU, CENPV, CEP72, CEP78, CERS2, CES4A, CETN1, CETP, CFAP299, CFAP300, CFAP44, CFAP46, CFAP53, CFAP74, CFAP91, CFAP92, CFL2, CFLAR, CGNL1, CGREF1, CHAC1, CHAT, CHD8, CHIT1, CHRDL2, CHRM1, CHRM3, CHRNB1, CHRNB2, CHRNB4, CHST3, CHST6, CHST8, CHTF18, CIBAR2, CILP2, CIMAP2, CIMIP1, CIMIP2C, CIT, CITED2, CKB, CLASP1, CLCN7, CLCNKB, CLDN19, CLDN22, CLEC16A, CLEC4E, CLGN, CLIC5, CLIC6, CLK4, CLMN, CLPSL1, CLPTM1L, CLPX, CLRN2, CLTCL1, CLU, CLUH, CMIP, CMTM6, CMTR2, CMYA5, CNDP1, CNMD, CNOT12, CNPY1, CNTN1, CNTN2, CNTN3, COCH, COG2, COL11A2, COL12A1, COL13A1, COL18A1, COL1A1, COL21A1, COL22A1, COL27A1, COL3A1, COL4A2, COL5A1, COL6A5, COL7A1, COLEC11, COMMD9, COMP, COPS9, CORO1C, CORO2B, COX19, COX20, CPA6, CPE, CPN1, CPN2, CPNE7, CPNE8, CPQ, CPXM2, CR1, CRABP2, CRACR2A, CREB5, CREBZF, CRK, CRYBA4, CRYBB2, CSF2RB, CSF3R, CSGALNACT1, CSMD1, CSNK1D, CSPG4, CSPG5, CSRNP1, CSRNP2, CSTPP1, CTAGE1, CTBP1, CTBP2, CTBS, CTDP1, CTNND2, CTPS1, CTR9, CTSZ, CTXND1, CUL2, CWH43, CXCL1, CXCL3, CXCR2, CXXC5, CYB561, CYB561D1, CYBA, CYFIP1, CYP11B2, CYP1A1, CYP26C1, CYP2B6, CYP2W1, CYP3A4, CYP46A1, CYP4F3, CYP7B1, CYS1, CYTH1, CYTL1, CYYR1, DAAM2, DACH1, DAXX, DCAF4L2, DCAF5, DCAKD, DCC, DCLK2, DCTD, DCTN1, DCTN2, DCTN3, DDAH1, DDAH2, DDC, DDHD2, DDR1, DDX27, DEF6, DEFA4, DEFB104B, DEFB132, DENND2B, DET1, DGKD, DGKQ, DHDDS, DHRS9, DHX36, DIDO1, DIO3, DIP2C, DIS3L2, DKK2, DLC1, DLG2, DLGAP2, DLGAP3, DLL3, DLL4, DLX4, DLX5, DMAP1, DMPK, DMRT1, DMRT3, DNAH10, DNAH11, DNAH2, DNAH5, DNAH6, DNAH9, DNAJB6, DNAJC17, DNAJC5, DNAL1, DNALI1, DNHD1, DNMBP, DNMT3B, DOC2A, DOCK2, DOCK6, DOK7, DPCD, DPP6, DPRX, DPY19L1, DPYSL2, DRC1, DRD4, DROSHA, DSCAM, DSCAML1, DSG3, DTD1, DTHD1, DTX1, DTX4, DTYMK, DUSP22, DUSP26, DUSP5, DYNAP, E2F7, EBF3, EBF4, ECHDC1, ECHS1, ECSCR, EDN3, EEF1A2, EEIG1, EFHD1, EFHD2, EFNB2, EFR3B, EGR1, EIF2AK4, EIF3M, EIF4A2, EIF5, EIPR1, ELAPOR2, ELAVL1, ELF2, ELF5, ELMO1, ELMO2, ELMO3, ELMOD2, ELN, ELOVL5, ELP3, EMID1, EMILIN3, EML5, EMX1, EN1, EN2, ENDOD1, ENG, ENPEP, ENTPD8, ENTREP2, EPB41, EPB41L3, EPHA10, EPHA2, EPHA3, EPHA7, EPHB6, EPO, EPS8, EPSTI1, ERCC1, EREG, ERGIC1, ERI1, ERICH1, ERICH3, ERMN, ERO1A, ESM1, ESR1, ESRRB, ESRRG, ETS1, ETS2, EVI5, EVX2, EXD3, EXO1, EXOC3, EXOC4, EXTL3, F10, F2RL3, F3, FAAP20, FAM107A, FAM107B, FAM111A, FAM111B, FAM135B, FAM13C, FAM149A, FAM168A, FAM174B, FAM180B, FAM193A, FAM20C, FAM221A, FAM241B, FANCA, FANCL, FAS, FAT1, FBLN5, FBRSL1, FBXL19, FBXL5, FBXL7, FBXO33, FBXO34, FBXO47, FCGR2B, FCRLB, FER, FER1L6, FERMT1, FERMT2, FES, FFAR1, FFAR4, FGD3, FGF14, FGF23, FGFBP3, FGFR1, FGGY, FHIP2A, FICD, FIGLA, FIGNL2, FIP1L1, FIS1, FKBP2, FKBPL, FLACC1, FLT4, FMOD, FNDC5, FNIP2, FOXD2, FOXG1, FOXJ2, FOXJ3, FOXK1, FOXN4, FPR3, FREM2, FRK, FRMD4A, FRMD4B, FRMD5, FRMPD2, FSCN2, FSD1, FSHB, FSHR, FUCA1, FUT1, FUT9, FXYD3, FZD10, FZD3, GABRA1, GABRA6, GABRB1, GABRG1, GABRG3, GABRR3, GAD1, GAK, GALE, GALM, GALNT12, GALNT13, GALNT9, GAP43, GAS2L1, GAS7, GATA4, GATA5, GATB, GCC2, GCFC2, GCLC, GCNT2, GCSAML, GDAP1L1, GDF6, GDPD3, GEMIN2, GET1, GFAP, GFI1, GFRA2, GFRA3, GGA2, GINS4, GIPR, GJA3, GJA5, GJC1, GK2, GLB1L3, GLI2, GLI3, GLIS1, GLP1R, GLRX3, GLS2, GLT8D2, GLTP, GLYATL2, GMPR, GMPS, GNAI3, GNAO1, GNAS, GNG11, GNG4, GNMT, GNPNAT1, GOLGA3, GOLM2, GOLT1A, GPBAR1, GPC1, GPD2, GPHA2, GPI, GPM6A, GPR149, GPR156, GPR19, GPR39, GPR88, GPRC5C, GPRIN1, GPX3, GPX5, GPX6, GRAMD1B, GRB2, GRHL1, GRID1, GRIK3, GRIK4, GRIN2A, GRIN3B, GRIP2, GRM3, GRM6, GRM7, GRM8, GRPEL1, GSC2, GSDMB, GSDMD, GSE1, GSG1L, GSTA4, GSX1, GTF3C1, GTF3C3, GTSF1L, GUCY1A2, GUCY1B1, GYPC, GZMM, H1-1, H1-3, H2AC4, H2AC7, H2BC3, H3C11, H3C2, H4C1, H4C13, H4C4, H4C5, HAAO, HADH, HAO1, HAPLN1, HAS1, HAS3, HBB, HCAR1, HCN2, HDAC4, HDAC9, HDIP1, HECTD2, HELT, HELZ2, HERC3, HERC5, HERC6, HES5, HGF, HGFAC, HIC1, HLA-DQA1, HLA-DQA2, HLA-DQB1, HLA-DQB2, HLA-DRA, HLA-DRB1, HLX, HM13, HMGB2, HMX2, HMX3, HNRNPAB, HNRNPCL1, HNRNPD, HOOK1, HOPX, HOXA2, HOXB7, HOXC4, HOXD10, HPCAL1, HPF1, HPSE2, HRH2, HS3ST3B1, HS6ST3, HSD17B12, HSD17B8, HSP90AB1, HSPA12A, HSPA1L, HSPA8, HSPB6, HSPG2, HTR1B, HTR3A, HTRA1, HYAL1, HYDIN, ICE1, IER3, IER5, IFNAR1, IFNLR1, IGDCC3, IGF1R, IGF2BP3, IGFBP1, IGFBP3, IGFBP5, IGFL4, IGSF9B, IKZF1, IKZF3, IL17B, IL17C, IL17D, IL17REL, IL1B, IL1R1, IL20, IL23A, IMPDH1, INA, INAFM2, ING2, INPP4A, INPP4B, INPP5A, INSR, INTS1, IPO7, IQANK1, IQCE, IQCF2, IQCF3, IQSEC1, IQSEC3, IRAK2, IRF1, IRX4, ISL1, ISM1, ISM2, ITGA4, ITGA8, ITGA9, ITGAE, ITGAM, ITGB7, ITIH5, ITPK1, ITPR3, ITPRIPL1, IVD, IZUMO1, JAK3, JAKMIP1, JAKMIP2, JAKMIP3, JARID2, JCAD, JPH3, JPH4, KAT6A, KATNB1, KAZALD1, KAZN, KCNA5, KCNAB1, KCNB1, KCND3, KCNG1, KCNG4, KCNH2, KCNH6, KCNH7, KCNH8, KCNIP1, KCNJ12, KCNJ14, KCNJ16, KCNJ6, KCNJ8, KCNK10, KCNK12, KCNK9, KCNMA1, KCNMB4, KCNQ1, KCNQ2, KCNQ4, KCTD1, KCTD16, KDM4B, KDM5B, KHDC1, KIAA0513, KIAA1191, KIAA1614, KIAA1671, KIF17, KIF19, KIF1A, KIF22, KIF25, KIF26A, KIF3A, KIF5A, KIF7, KIFC1, KIRREL1, KIT, KLF16, KLF7, KLHDC7A, KLHDC9, KLHL11, KLHL17, KLHL23, KLHL30, KLHL33, KLHL8, KLK10, KLK13, KLK4, KMT5B, KNDC1, KPNA2, KRABD3, KRCC1, KRT40, KRT6C, KRTAP11-1, KRTAP4-11, L3MBTL1, LAMA3, LAMC1, LANCL1, LARGE1, LARP1B, LCE1A, LCE1B, LCE6A, LDHB, LDHD, LDLRAD1, LDLRAD4, LELP1, LEMD1, LEMD2, LENG9, LGI4, LGR6, LHPP, LHX3, LHX8, LHX9, LIF, LILRA1, LILRA4, LIMA1, LIMS2, LIN28A, LIN54, LIPG, LMBRD1, LMNA, LMNTD1, LMO4, LMTK2, LMX1A, LONRF2, LOX, LOXHD1, LPCAT1, LPIN1, LRFN1, LRFN2, LRFN3, LRMDA, LRP1B, LRP4, LRPAP1, LRRC14B, LRRC20, LRRC3, LRRC34, LRRC4B, LRRC4C, LRRC55, LRRC71, LRRC75A, LRRC8E, LRRFIP1, LRRN4CL, LSMEM1, LSP1, LTB, LTBP1, LTBP2, LTK, LTO1, LUC7L3, LY6G5C, LY86, LYN, LYNX1, LYPD1, LYPD5, LYPLA2, LZTS1, LZTS3, MAD1L1, MAFA, MAFK, MAGI1, MAL, MAML3, MAMSTR, MAN1B1, MANSC1, MAP1B, MAP1LC3B2, MAP2K6, MAP3K1, MAP3K10, MAP3K20, MAP4K4, MAPK11, MAPK4, MAPK8IP3, MAPT, MARCO, MARK1, MARK2, MAST2, MAST4, MAT1A, MBD3L1, MBOAT2, MBP, MC3R, MCF2L, MCIDAS, MDC1, MECOM, MED10, MEF2D, MEGF10, MEGF6, MEIOC, MEIS2, MELTF, METTL16, METTL24, METTL9, MEX3B, MFAP2, MFGE8, MFN1, MGA, MGAT1, MGMT, MGST2, MICALL2, MICB, MIDEAS, MIER3, MINAR1, MINPP1, MKKS, MLXIP, MMD2, MME, MMP11, MMP15, MMP26, MMP27, MMP9, MMRN2, MNAT1, MND1, MOB2, MOBP, MOG, MON1B, MORF4L1, MORN1, MORN3, MOV10L1, MPPED2, MPZL1, MPZL3, MRGBP, MRGPRD, MRPL14, MRPL19, MRPL23, MRPL3, MRPL36, MRTFA, MS4A4A, MSANTD1, MSGN1, MSMO1, MSRB3, MTA2, MTCL2, MTFR1, MTHFD1L, MTMR12, MTMR7, MTUS1, MTUS2, MUC5AC, MUC5B, MUCL3, MUL1, MVB12B, MX1, MXD1, MXRA8, MYADM, MYBPC1, MYBPC2, MYCL, MYH10, MYH3, MYL1, MYL5, MYLK2, MYO10, MYO16, MYO18A, MYO18B, MYO7A, MYO7B, MYOCD, MYOD1, MYOM2, MYT1L, N4BP3, NAA11, NAA30, NAB1, NABP2, NACA2, NAF1, NANOG, NAP1L1, NATD1, NAV2, NCBP3, NCOA5, NCOR2, NCR3LG1, NDRG1, NDUFA12, NDUFS6, NECTIN2, NEDD4, NEDD4L, NEFL, NEIL3, NEK6, NELFA, NELL1, NES, NETO1, NEURL1, NEURL4, NEUROD2, NEUROD4, NEUROD6, NEUROG3, NFATC1, NFIA, NFIC, NFIX, NFKBIA, NFKBIZ, NGB, NGEF, NHLH2, NHLRC1, NHSL3, NID1, NIF3L1, NINL, NIPA1, NIPAL2, NKAIN2, NKX6-1, NKX6-2, NKX6-3, NLRC3, NLRC5, NLRP14, NLRP2, NLRP3, NLRP6, NLRP7, NLRP9, NME5, NMRK2, NMT2, NMUR1, NOD1, NODAL, NOG, NOL3, NOL4, NOM1, NOS1, NOTCH3, NOTO, NOVA1, NOVA2, NPFFR2, NPHP4, NPM3, NPPB, NPR3, NPTX1, NPTX2, NPY, NPY1R, NR2E1, NRBP1, NREP, NRG1, NRG4, NRP1, NRP2, NRXN2, NRXN3, NSUN6, NT5C1A, NTM, NTPCR, NTRK2, NUDC, NUDT13, NUMB, NUP155, NXF1, NXN, NXPH1, NXPH2, NXPH4, NYAP1, NYAP2, OAF, OBSCN, OBSL1, OCA2, OCM2, ODAD3, OGFOD3, OLFML2B, OLIG3, OOSP2, OPALIN, OPCML, OR10A4, OR10H2, OR10W1, OR14A16, OR1E2, OR1S1, OR1S2, OR2B11, OR2D2, OR2G6, OR2T1, OR2T6, OR2Y1, OR4C12, OR4N5, OR51E1, OR52E2, OR52I2, OR5B12, OR5B3, OR5I1, OR8S1, OR9G1, OR9Q1, OR9Q2, ORMDL3, OSBPL5, OSBPL9, OSCP1, OTOG, OTUB2, OTUD1, OVOL1, OXGR1, P2RX1, P2RX3, PACSIN3, PAK5, PALD1, PALM, PALMD, PANX2, PAPPA2, PAQR8, PARD3, PARK7, PARM1, PARP15, PASK, PATJ, PAX1, PAX2, PAX3, PAX6, PAX7, PBX1, PBX2, PBX4, PCDH15, PCDH20, PCDH7, PCDH8, PCF11, PCGF3, PCIF1, PCNX2, PCSK2, PCSK5, PCSK6, PDCD1, PDCD7, PDE10A, PDE1C, PDE4A, PDE6B, PDE8A, PDGFRL, PDLIM1, PDXDC1, PDZD2, PDZRN4, PEAK1, PEBP4, PER3, PERP, PFDN4, PFKP, PFN2, PGAP6, PGBD2, PGD, PHACTR1, PHACTR2, PHACTR3, PHF21B, PHIP, PHRF1, PHYHD1, PHYKPL, PI3, PIEZO2, PIGH, PIGT, PIGV, PIK3R6, PIP4K2A, PITPNM3, PITX2, PKD2, PKHD1L1, PKIB, PKP1, PKP3, PLA1A, PLA2G12A, PLA2G12B, PLA2G4E, PLA2G7, PLAAT1, PLAAT5, PLAC8, PLAGL1, PLB1, PLCB2, PLCB4, PLCH1, PLCXD3, PLEC, PLEKHA2, PLEKHB1, PLEKHG1, PLEKHG3, PLEKHG4B, PLEKHG5, PLEKHO1, PLK5, PLPP2, PLPP7, PLSCR2, PLXDC1, PLXDC2, PLXNA2, PNN, PNPLA1, PNPLA5, PODN, POGK, POLD2, POLR1B, POLR2A, POM121L2, POMGNT1, POPDC3, POR, POU4F2, POU6F2, PPARA, PPARGC1B, PPFIA2, PPFIBP2, PPID, PPIH, PPM1H, PPM1M, PPP1R10, PPP1R11, PPP1R18, PPP2CB, PPP2R2A, PPP2R2B, PPP2R2D, PPP2R5C, PPP3CA, PPP4R3A, PPT1, PRDM1, PRDM10, PRDM14, PRDM16, PRDM2, PRDX6, PRELID2, PRELP, PRKAG2, PRKAR1B, PRKCH, PRKCZ, PRKD2, PRKG1, PRKG2, PRMT2, PRMT8, PRMT9, PROCA1, PROK1, PROKR2, PRPH2, PRR14, PRR21, PRR5, PRRG4, PRRT1, PRSS16, PRSS23, PRTN3, PRX, PSAT1, PSMA1, PTCH1, PTDSS2, PTF1A, PTGFR, PTGR3, PTHLH, PTN, PTP4A3, PTPN12, PTPRA, PTPRE, PTPRN2, PTPRR, PTPRS, PTPRU, PXDN, PXDNL, QRFP, QSER1, QTGAL, QTMAN, RAB11FIP1, RAB11FIP5, RAB22A, RAB35, RAB3B, RAB3C, RABGGTA, RADIL, RAI1, RALYL, RANBP3L, RAP1GAP2, RAPGEF2, RAPGEF5, RAPH1, RAPSN, RASA3, RASD2, RASGEF1A, RASGRP1, RASGRP2, RASL10A, RASL12, RASSF2, RASSF5, RASSF6, RBCK1, RBM20, RBM43, RBM47, RCAN2, RCC2, RCN2, RDH11, RDH13, RDM1, REC114, RELN, REM2, RER1, RERE, REST, RETN, RETNLB, REXO1, RFESD, RFLNA, RFPL4B, RFT1, RGCC, RGMA, RGS12, RGS20, RHAG, RHOD, RIIAD1, RIMBP2, RIMS1, RIN2, RIOK3, RIPK4, RIPOR2, RIT2, RND3, RNF114, RNF122, RNF146, RNF157, RNF170, RNF208, RNF215, RNF216, RNF38, RNF39, RNH1, RNLS, RNPEPL1, ROBO1, ROBO2, ROBO3, ROR1, RP9, RPEL1, RPF1, RPH3AL, RPL27A, RPL3, RPL41, RPRD1A, RPS18, RPTOR, RRM1, RRP15, RSPO4, RSU1, RTF2, RTL1, RTN1, RTTN, RUBCNL, RUFY1, RUFY3, RUNX1T1, RXRB, RXRG, RYR1, S100A16, S100A2, S100A4, SACK1B, SALL1, SALL3, SAMD11, SAMHD1, SANBR, SAV1, SBF2, SBNO2, SCAMP2, SCAND3, SCART1, SCCPDH, SCD5, SCGB2B2, SCIN, SCN4A, SCN5A, SCN7A, SCNN1G, SCRIB, SCT, SCUBE2, SDC4, SDCBP2, SDK1, SDK2, SDR16C5, SEC14L1, SEL1L, SELENBP1, SELP, SEMA4C, SEMA5A, SEMA5B, SEMA6D, SEMA7A, SENP5, SERINC2, SERINC3, SERPINB8, SERPINE1, SERPINE2, SERPINI1, SERTAD3, SETBP1, SEZ6L2, SF3B2, SFMBT2, SFPQ, SFRP1, SGCG, SGK1, SGPP1, SGTA, SH2B2, SH2B3, SH3BGR, SH3BP2, SH3BP4, SH3PXD2A, SH3RF2, SH3RF3, SH3TC1, SHANK2, SHC2, SHCBP1L, SHISA2, SHISA4, SHISAL1, SHISAL2A, SHOX2, SHROOM3, SIAH3, SIGLEC10, SIGLEC12, SIGLEC8, SIM1, SIM2, SINHCAF, SIPA1, SIPA1L1, SIX1, SIX4, SKA1, SKAP1, SKAP2, SKI, SKOR1, SLAMF9, SLC10A7, SLC12A6, SLC12A7, SLC12A8, SLC16A12, SLC16A3, SLC16A5, SLC17A5, SLC17A7, SLC1A4, SLC1A6, SLC22A16, SLC22A2, SLC25A13, SLC25A31, SLC25A38, SLC25A42, SLC25A47, SLC25A48, SLC26A11, SLC26A9, SLC29A2, SLC29A4, SLC30A8, SLC34A1, SLC35C1, SLC35D4, SLC35F2, SLC35F3, SLC35F4, SLC35G2, SLC37A3, SLC38A10, SLC39A8, SLC43A3, SLC44A4, SLC45A4, SLC46A3, SLC47A1, SLC4A10, SLC51B, SLC52A1, SLC5A10, SLC5A7, SLC68A1, SLC6A1, SLC6A17, SLC6A18, SLC6A19, SLC6A2, SLC6A20, SLC6A3, SLC6A4, SLC6A5, SLC6A7, SLC7A10, SLC7A2, SLC8A1, SLC8A2, SLC8A3, SLC9A3, SLC9D1, SLCO3A1, SLCO5A1, SLFN11, SLFN12L, SLFN13, SLIT3, SLN, SLPI, SMAD6, SMAD7, SMCP, SMIM3, SMIM45, SMOC2, SMPD3, SMPDL3B, SMTNL2, SMYD5, SNAPC3, SNCAIP, SNORC, SNRNP48, SNRPN, SNTG2, SNX8, SOD3, SORBS1, SORBS2, SORCS2, SORCS3, SOWAHB, SOWAHC, SOX1, SP140L, SP5, SP7, SP8, SPACA1, SPAG1, SPAG17, SPATA2L, SPATA4, SPATS2L, SPC25, SPECC1, SPEF1, SPG7, SPINK2, SPINT3, SPIRE2, SPMIP10, SPMIP8, SPO11, SPOCD1, SPON1, SPP1, SPRED1, SPRED2, SPRED3, SPTBN2, SPTBN4, SPTLC2, SRRM2, SRRM4, SRSF5, SRSF6, SSBP2, SSBP3, SSPN, SSR1, SST, SSU72, SSUH2, ST18, ST6GAL2, ST8SIA4, STAB2, STAC, STAC2, STAP2, STAU1, STC1, STEAP2, STIL, STK10, STK25, STK3, STK31, STK32C, STK33, STON2, STOX2, STPG1, STPG2, STX1A, STXBP6, SUCO, SULT2B1, SUSD4, SV2A, SYBU, SYCP1, SYCP2, SYN3, SYNCRIP, SYNE1, SYNE2, SYNGR1, SYNGR2, SYNPO, SYPL1, SYT1, SYT16, SYT17, TAC1, TACC2, TACR3, TAF10, TAF3, TAF4, TAFA1, TAFA2, TAFA5, TAGLN, TAGLN2, TAGLN3, TAMALIN, TAOK2, TAPBP, TARS3, TAS1R3, TBC1D1, TBC1D17, TBC1D20, TBC1D30, TBC1D5, TBCD, TBR1, TBX18, TBX20, TBX3, TBX5, TCEA2, TCERG1L, TCF23, TCF7, TCHH, TCIRG1, TDRD12, TDRP, TEC, TENM2, TENM3, TENM4, TENT4A, TENT5A, TENT5B, TERT, TESMIN, TESPA1, TET3, TEX2, TEX30, TFAP2B, TFAP2C, TFAP2D, TFF3, TG, TGFA, TGM1, TGM2, THBS1, THBS2, THRA, THSD7B, THUMPD2, TIGD3, TINCR, TLE2, TLL1, TLR5, TM4SF5, TM6SF1, TMC8, TMCO4, TMCO5A, TMEFF2, TMEM100, TMEM108, TMEM109, TMEM126A, TMEM131, TMEM131L, TMEM132B, TMEM132C, TMEM132E, TMEM134, TMEM145, TMEM150C, TMEM151A, TMEM179, TMEM181, TMEM184B, TMEM196, TMEM209, TMEM216, TMEM230, TMEM235, TMEM240, TMEM243, TMEM247, TMEM61, TMEM63A, TMEM63B, TMEM92, TMOD3, TMPRSS13, TMPRSS5, TMPRSS6, TNFAIP3, TNFRSF21, TNFRSF4, TNFSF11, TNFSF13B, TNK1, TNN, TNRC6C, TNS1, TNS3, TNXB, TOLLIP, TOMM34, TOP1MT, TOR1A, TOX2, TP53I11, TPBG, TPD52L1, TPO, TPPP, TPST1, TRA2A, TRADD, TRAF3, TRAK1, TRAPPC12, TRAPPC6B, TRAPPC9, TREM1, TREM2, TRERF1, TRHR, TRIL, TRIM10, TRIM15, TRIM2, TRIM21, TRIM26, TRIM27, TRIM40, TRIM47, TRIM54, TRIO, TRIP12, TRMU, TRNAU1AP, TRPM1, TRPM4, TRPM8, TRPS1, TRPV3, TRPV4, TRRAP, TSBP1, TSC2, TSHZ2, TSKS, TSLIG3B, TSPAN12, TSPAN33, TSSC4, TTBK1, TTBK2, TTC3, TTC34, TTC39A, TTC39C, TTC7B, TTC9B, TTLL4, TUBB1, TUBB6, TULP3, TUSC3, TWIST1, UBASH3B, UBB, UBE2D2, UBE2D3, UBE2E1, UBE2E3, UBE2U, UBE3A, UBTF, UBXN11, UCP1, UGT3A2, UHRF1, ULBP3, UMOD, UNC13D, UNCX, UPF3A, UQCC2, UQCC6, USF2, USP22, USP44, UTP3, UTRN, UTS2, VAC14, VAMP1, VAMP8, VARS2, VASH2, VAV1, VAV2, VAX2, VDAC3, VENTX, VIP, VIPR2, VPS52, VPS8, VSNL1, VSTM1, VSTM2A, VSTM5, VWA1, WBP1L, WDFY3, WDR20, WDR27, WDR37, WEE1, WFDC5, WLS, WNK2, WNT10A, WNT2, WNT5A, WRAP73, WSCD1, XKR4, XKR6, XRN2, XYLT1, YBX1, YIF1A, YPEL5, YRDC, YTHDC1, YWHAB, YWHAG, YWHAQ, ZBBX, ZBTB22, ZC3H13, ZC3H3, ZC3H6, ZCCHC14, ZDHHC1, ZDHHC14, ZDHHC18, ZDHHC19, ZDHHC5, ZDHHC7, ZFAND1, ZFAND6, ZFP2, ZFP41, ZFP42, ZFP57, ZFP64, ZFP69, ZFP90, ZFPM1, ZFR2, ZFYVE1, ZFYVE28, ZMAT4, ZMIZ1, ZMYM1, ZNF106, ZNF133, ZNF169, ZNF217, ZNF221, ZNF236, ZNF24, ZNF251, ZNF263, ZNF273, ZNF276, ZNF280B, ZNF354A, ZNF354C, ZNF391, ZNF397, ZNF407, ZNF438, ZNF44, ZNF442, ZNF469, ZNF483, ZNF493, ZNF507, ZNF516, ZNF518B, ZNF521, ZNF532, ZNF536, ZNF593, ZNF620, ZNF639, ZNF682, ZNF7, ZNF706, ZNF735, ZNF76, ZNF771, ZNF90, ZNF92, ZPBP, ZSCAN1, ZSCAN12, ZSCAN23, ZSWIM2, ZSWIM5, ZYG11B
Column: 41467_2022_31488_MOESM9_ESM.xlsx-BCH_Cutaneous_adjust3_model-Gene
Caption: between UV-mutant versus non UV-mutant cutaneous melanoma patients, DNA methylome-wide analysis based on Infinium HumanMethylation4**5**  Supplementary Data 5

Genes (58): ADAMTS19, ALDH1A2, CLIC6, CNTN3, COL11A2, CSPG4, CTSZ, EGFR, EIF2AK4, EPB41, ERICH3, FAM13C, FAM20C, FFAR4, FIGNL2, GLI3, GOLT1A, H4C13, HERC5, HIF1AN, HLA-DPA1, HLA-DPB1, HOXC9, IFNLR1, IRX6, IVD, KCNK10, KCNK4, KCNMA1, KCNQ4, KREMEN1, MCPH1, MGMT, MKRN3, MXRA8, NFIX, NHLRC1, PERP, PKP1, POLD2, PRKCZ, PTPRR, RSPO2, RXRB, SFMBT2, SKI, SLC17A9, SLC68A1, SLC6A18, SLC6A19, SLFN12L, SNPH, SPAG1, TAPBP, TCERG1L, TGDS, ZNF732, ZNF772
Column: 41467_2022_31488_MOESM22_ESM.xlsx-CpGs_common_BCH_TCGA-Unnamed_1
Caption: = 2.3e−109 and p = 3.71e−29, respectively between BCH and TCGA cohorts (Supplementary Data **18**)  Supplementary Data 18

Paper: PMC9287446 (part 3 of 3)
